Paper: PMC9603942
Source: Rummagene, which extracts columns of genes from supplementary tables. Genes are given as human symbols even where the study used another organism, and not in the table's order.

Column: ijms-23-12341.nxml--Cellular_Protein_Name
Caption: it has been shown that their interaction with IN does indeed affect HIV-1 replication (**Table 1**)  Effects of cellular proteins interacting with HIV-1 on viral replicationTRIM33IntegrationVBP1VHLp300GCN5HDAC1KAP1 (TRIM28)HDAC10JNK and Pin1GCN2UBC9SUMO3Importin α (Imp α3)Importin 7Transportin-SR2NUP153LEDGF/p75HRP2INI1hRAD51hRAD18Ku70FANCIFANCD2
Genes (16): EIF2AK4 EP300 FANCD2 FANCI HDAC1 HDAC10 HDGFL2 KAT2A NUP153 RAD18 SMARCB1 SUMO3 TRIM33 UBE2I VBP1 VHL
